Paper: PMC8915285
Source: Rummagene, which extracts columns of genes from supplementary tables. Genes are given as human symbols even where the study used another organism, and not in the table's order.

Column: jitc-2021-004190supp001.xlsx-Table_S2-Unnamed_4
Genes (17): CACNA2D3 CNTNAP1 COL24A1 FLRT3 GRM7 IFNG ITGAL MT-ND2 MYH1 POGK RAB3GAP2 SBDS ST6GALNAC3 TTBK1 TTC8 USH2A ZNF821

Column: jitc-2021-004190supp001.xlsx-Table_S3-Table_S4_Digital_spatial_profiling_targets
Genes (36): ARG1 BCL2 CD14 CD163 CD27 CD274 CD276 CD34 CD4 CD40 CD40LG CD44 CD68 CD80 CD86 CD8A CEACAM8 CTLA4 FAP FOXP3 GAPDH GZMB HAVCR2 ICOS IDO1 IL7R LAG3 NCAM1 PDCD1LG2 PTEN PTPRC S100B SMN1 STING1 TGFB1 VSIR

Column: jitc-2021-004190supp001.xlsx-Table_S3-Unnamed_1
Genes (68): AKT1 ARG1 B2M BATF3 BCL2 CCL5 CCND1 CD27 CD274 CD276 CD3E CD4 CD40 CD40LG CD44 CD47 CD68 CD74 CD86 CD8A CMKLR1 CSF1R CTLA4 CTNNB1 CXCL10 CXCL9 CXCR6 DKK2 EPCAM FAS FOXP3 GZMB HIF1A HLA-DQA1 HLA-E ICAM1 ICOSLG IDO1 IFNAR1 IFNG IFNGR1 IL12B IL15 IL6 ITGAV ITGB2 ITGB8 LAG3 LY6E NKG7 OAZ1 PDCD1LG2 PECAM1 POLR2A PSMB10 PTEN PTPRC RAB7A SDHA STAT1 STAT2 STAT3 TBX21 TIGIT TNF UBB VEGFA VSIR

Column: jitc-2021-004190supp001.xlsx-Table_S3-Unnamed_2
Genes (101): ACTA2 AKT1 ARG1 B2M BATF3 BCL2 CCL5 CCND1 CD14 CD163 CD27 CD274 CD276 CD34 CD3E CD4 CD40 CD40LG CD44 CD47 CD68 CD74 CD80 CD86 CD8A CEACAM8 CMKLR1 CSF1R CTAG1B CTLA4 CTNNB1 CXCL10 CXCL9 CXCR6 DKK2 EPCAM ERBB2 ESR1 FAP FAS FN1 FOXP3 GAPDH GZMB H3C1 HAVCR2 HIF1A HLA-DQA1 HLA-DRA HLA-DRB1 HLA-DRB3 HLA-DRB4 HLA-DRB5 HLA-E ICAM1 ICOS ICOSLG IDO1 IFNAR1 IFNG IL12B IL15 IL2RA IL6 IL7R ITGAM ITGAV ITGAX ITGB2 ITGB8 LAG3 LY6E MKI67 MS4A1 NCAM1 NKG7 OAZ1 PDCD1 PDCD1LG2 PECAM1 POLR2A PSMB10 PTEN PTPRC RAB7A RPS6 S100B SDHA STAT1 STAT2 STAT3 STING1 TBX21 TGFB1 TIGIT TNF TNFRSF9 TNFSF4 UBB VEGFA VSIR
